Paper: PMC9513271
Source: Rummagene, which extracts columns of genes from supplementary tables. Genes are given as human symbols even where the study used another organism, and not in the table's order.

Column: mmc5.xlsx-Substrates_List-Symbol
Caption: Table S4
Genes (91): CUL4B SMARCAD1 ARFGEF1 TAGLN2 EPB41L3 ATAD2 GPN1 STRN4 GTF3C1 EPB41 RBM17 GIGYF2 NAP1L4 SCRIB UBA1 NUP214 NSRP1 CDC5L AHNAK TRIM28 GCFC2 MSN EIF4G1 STRN3 TMOD3 PAN3 PKN2 ERBIN WIZ GTF2I ZC3H14 GATAD2B TARDBP NACA SF3A1 TLN1 TASOR MAP1B HAUS6 CRK THRAP3 NPM1 GIT1 TCP1 IGF2R FLNC ARFGEF2 SFSWAP EIF5 STRN TJP1 NUDC AFDN BRD9 FANCD2 FBXO30 FKBP3 MYH9 TMPO ZC3H11A SIRT2 MYH10 SF3B1 SART3 EPB41L2 U2AF2 CUL4A MAP4 XRCC6 ANXA5 PDLIM1 AP2A1 BCOR WDR75 STK24 TRPS1 DHX15 UBFD1 CUX1 UTRN PBRM1 PRP4K WASHC2C UPF1 APC UBAP2 CD2AP MCM4 ABCF1 ANKRD17 RANBP3

Column: mmc5.xlsx-Site_Table_and_Localization-node
Caption: Table S4
Genes (34): PKN2 FLNC CDC5L RANBP3 CUX1 TLN1 GIT1 UBA1 MAP1B SFSWAP STRN ANKRD17 UBAP2 ZC3H14 ZC3H11A GPN1 SCRIB EIF5 GIGYF2 THRAP3 MYH9 WIZ NPM1 SMARCAD1 TMPO SIRT2 MAP4 EPB41L2 NUP214 SF3B1 EPB41 EIF4G1 PAN3 RBM17
